Paper: PMC13335240
Source: Rummagene, which extracts columns of genes from supplementary tables. Genes are given as human symbols even where the study used another organism, and not in the table's order.

Column: 13073_2026_1702_MOESM3_ESM.xlsx-ALL-Unnamed_2
Genes (1678): STK3, MCUR1, HSD17B13, CC2D2B, NDUFA2, CNPY1, GSTM5, ZIC1, GPR157, PDGFRB, SLC25A3, CA14, CCL22, YEATS4, CCL27, CMC1, SVIP, BEND6, PABPN1, APOE, GRK6, CCT8, GOLM1, TCF4, RARS2, CD247, ATP6V0E2, MRM2, UVSSA, OXCT1, POLR2C, ABCC5, GASK1B, NHERF1, ACTMAP, RASAL2, VPS29, PLEKHF2, STX3, CEP112, P4HA3, ARL3, ARHGAP27, DPYSL2, FAH, BTN1A1, MEAF6, CEP20, WDR62, TXNDC17, UVRAG, SIPA1L2, BCL2, UTP4, TFEB, CHCHD2, TRPM4, ST6GAL2, NPTX2, SUPT3H, PARP1, RNF152, RELL1, POLG2, BCAT2, SEC23B, RAPGEF5, HAS1, SPSB3, TMEM59, C9orf153, ARHGAP40, FBXL7, USP4, NR2C2AP, HRAS, CDK11A, IGFBP7, LRRC39, SETBP1, IGIP, NLGN1, ANKRD53, ULK2, DNAI3, PDLIM5, SCN2B, TMEM71, DKK3, RBIS, PDSS2, CCDC97, RPS8, PRRT1, EDN3, TMEM8B, ARMC2, FOXO6, TM7SF3, INTS14, GIGYF1, GPR142, KRT15, CCL23, KBTBD11, CYP4F11, FGD3, DOK2, EEF2, PGM3, TMEM38B, OLFML2A, PPOX, SMYD3, RAD52, MOB3A, SNU13, ICMT, PEBP4, SLC35E4, COA8, QTGAL, ANKDD1A, TBCC, DNAH14, KATNAL2, PIK3R1, AMDHD1, AFF2, PHLPP2, XCL1, CANX, NUDT1, TXNDC15, REXO2, CCDC81, TMEM26, SLC16A4, HEXD, ZFHX4, ITGA3, PTTG2, BICD1, WNT3, RCE1, ZNF302, VWDE, AGGF1, MLXIPL, IGFL4, FLT3LG, TUBB8, TTYH1, ADGRD1, MPV17L, MPP7, QRFP, RAD51B, PF4V1, ENDOV, NDUFAF6, RAET1E, KCNIP3, DOK4, GRPEL1, DCAF12, RAPGEFL1, ADPRHL1, DBF4B, SLFN5, COL6A6, USP53, TCTN2, TMEM79, PGPEP1, SPDL1, CEP19, POC5, WDR25, PROK1, DGLUCY, RAMAC, TAS2R14, CYP19A1, GSN, ZBTB21, ABCG2, ATAD3B, RITA1, ANO8, KCTD21, EDIL3, A4GALT, ELF3, CYP24A1, FCHO1, DNA2, TMEM132B, MCM8, PROSER3, ROBO3, PLEC, BDNF, MED19, CDKAL1, CDKL4, SACK1H, SNTG1, TGFBR3, SH2D1B, SMYD2, NADK, KIAA0753, RCAN3, ASPDH, PRXL2C, ZNF483, PLK1, HDHD2, POLR2D, ASXL2, ZBTB11, CGN, KCNG2, RIPOR1, CACNG6, CCDC107, N4BP2, SIGLEC14, NHLRC2, NUP42, DUS2, CCDC190, PGGHG, TRIP6, LIN52, MAP3K12, MTMR6, PBX3, CDCA5, PCDHGB2, FERMT2, ZNF738, SENP8, MRPL40, EEF1AKMT3, GSTM1, MRPS21, ZNF333, AIFM2, UBE2G2, DCUN1D3, CPAMD8, SF3B6, HLTF, HOXD13, RNF113B, TIPRL, FRS2, IZUMO1, CCN6, IGSF8, RPL36, ATP1B1, ACOT6, ADSS1, RFT1, MR1, SPOP, MEX3D, TMEM128, RAPH1, SOX3, TMEM74, ANKRD54, FOXL2NB, KCNIP4, KIF1B, SYT11, ADIPOR2, DLG4, C5AR2, WDR3, LAG3, NIBAN2, CHRNA2, CLEC4M, FMN1, ATP5F1D, ZNF843, SLC13A5, LRWD1, CDC25B, TRMT2A, PRR12, DHX34, CBL, ATF6, WDR45B, RNPEP, SHISA5, ERCC3, DPF3, MCM6, ADAMTSL3, PSPN, TNIK, DEPDC4, SIKE1, FREY1, PSMC1, MCM9, COP1, TMEM176A, POU2AF1, JAZF1, STX5, ASPHD1, PMM1, MDM2, ABCF3, TBC1D22A, ABCD4, GNA14, RASSF2, GJB7, LVRN, TMEM81, RBCK1, PRCD, NPIPB6, RASSF4, HMCN2, PCTP, PKD2L2, WDR97, GIPC1, TSPYL5, AIFM3, STK31, REP15, RAB3GAP1, RPL14, GLIPR1L2, KRT24, OGA, STX17, SMPDL3B, LGR5, GSR, CHODL, AURKC, DCAF4, NUDT13, PNPLA6, APEH, PEX12, TRPC3, STOML1, LNPK, CASD1, GSTA4, RELN, RASD2, HTT, ZNF283, BMP4, SLC16A9, GOLGA6L10, RBM24, FAT3, ANXA7, SLC6A2, ASCC2, RCN1, MCTP2, NHLH2, EFHD1, COL16A1, VSTM2A, SPR, MAEL, ATP1B3, TENM4, SH3RF3, MERTK, SNCA, COQ5, RPS28, NAXE, OLFM2, CEP97, HOOK2, GCDH, KLC3, PCDH20, NMNAT3, DHX16, SERTAD3, TMEM129, FBXW5, SERGEF, SMDT1, GRP, HPS6, DMPK, IL20RA, PPME1, PIKFYVE, DRAM1, RNF148, DHRS1, S100A5, SEC14L4, SLC25A1, PTGFRN, RSPRY1, MOXD1, CROCC, SYNE4, HELLS, NPHP4, NIF3L1, CLBA1, CXCR4, DPEP1, SMAD9, CLHC1, TMEM250, TRPV1, UGGT2, SLC2A2, ZNF492, JPH4, PPP2R2B, WDR87, SLC15A4, TMPRSS6, POFUT4, NOA1, FCN2, NDUFAF2, WFDC13, SLPI, OR52W1, CRTC1, TMEM156, PAK4, HOXB8, TP53I3, COX7A2L, ASGR2, AQR, NEMP2, ZNF107, WDFY3, ZBTB16, SLC44A5, SUOX, CAMTA2, NBEAL2, XRN2, PAX8, VPS53, CDK3, POU2F3, MRPL58, MYLK2, SAP25, CRIP2, ABTB3, ZNF638, SNAP29, HAGH, ATXN7, PRR14L, EMC1, STK24, CORO1B, CDK19, OPRL1, CCDC25, ALG6, CHURC1, MTMR10, PDK1, SCYL2, OGFOD1, MICB, VAT1, CDC14B, ELP4, NTN4, CAMK2G, RPA2, DECR2, ZNF713, TTC12, LRP12, PAN3, POLR3H, HIC1, QSER1, RBL2, VPS13A, SLC23A3, ZNF175, GJB5, HOXC6, NPHP3, CLPP, ZSCAN20, FGGY, NCOA2, KMT5C, ASAH1, UBXN10, LNPEP, CYSRT1, MLEC, OTUD3, NAP1L5, TYW3, PPP2R1B, TTC9C, SLC51A, SMPD1, RIOK2, CPPED1, GPD1, TMEM74B, PGCKA1, USP37, ARHGAP17, ECHDC2, LEPROTL1, HEATR4, DCAKD, KRABD5, VWA3B, DPEP2, STEAP2, SLC66A2, TRIM45, KCNIP2, RBBP5, ECSIT, ATRAID, CIAPIN1, TRIM33, BRD2, PCDHGA6, MYRFL, IL18R1, HACD2, AGBL4, DCAF7, DLX4, ISCU, POLR3E, NUP85, GARIN1A, PAIP2B, HPS5, STAG1, HERC6, C9orf50, GEN1, KCNK10, SPSB2, BTNL3, EXOSC8, MED24, HSD17B4, OPA3, MYBPHL, DUSP14, RETREG3, CBFA2T2, TMEM232, JOSD1, LRRC36, FGA, SLC29A2, IKZF2, PUS3, COMP, DSC1, URB1, GLRX3, VWA7, FGD4, VSIG10, NIP7, PMP22, HAUS4, C11orf24, SHISA4, MNMIP1, VPS26B, PCDHA6, CD84, CEBPZ, SLC46A3, BRD10, ARX, NDC1, FRA10AC1, SST, ST6GALNAC3, SLC35B1, GSTO1, PIK3CD, THBS3, RABGGTB, GAB4, ZNF419, SMIM13, GSDMA, MCUB, MMUT, SLC25A23, ADAR, NCKIPSD, TJAP1, KCNK1, CBR3, AGL, GSDMD, ETFBKMT, FOXL2, MYO18B, GCK, RNASEH2C, NFASC, UNC13C, UPF1, NR1H4, DISP2, WDR74, ZFP69, ALDH1B1, PBX2, PPP1R2, COX4I1, PINLYP, PLA2G12A, POLH, POMC, RPLP2, TAF5, IL17RA, KIF17, CYP11A1, CLEC18C, SERP1, MOCOS, LINS1, RRAGD, PRKAR2B, MARS2, ZNF587, TRARG1, DDX25, LGALS9C, MBD6, PNMA8A, TMT1A, ERCC8, MYPOP, KICS2, CLMP, PTGS1, GLE1, VKORC1L1, LEKR1, HCFC1R1, BBLN, CYTH2, AP1G2, ZNF544, CHMP6, GDI2, LYRM9, SLC24A4, NTAQ1, ZBTB5, NIT2, ASB6, NDUFAF1, TMUB2, HSD17B12, GSTK1, SOS1, UCP3, AP3S1, CRACDL, SIRT4, INSYN1, JUP, MAP1LC3A, ADAMTS18, EML4, PDLIM3, TATDN1, SPIN1, GPATCH4, DOC2B, DDX59, HCK, REEP1, GNPAT, SAE1, DARS1, OAT, FGFR4, SLC10A6, NAPEPLD, SLC1A4, RDH5, ITSN2, HACE1, KLHDC7A, IFT56, AP2A1, ITGB3, METTL27, MGME1, SSH3, SERPINA1, DMTN, ANKDD1B, NMT1, GXYLT2, TAOK2, NCOA3, SLC8A1, TOX, TMEM178B, ZNF165, NME7, LNP1, LRRC20, ACAD9, FXYD2, ALDH18A1, SLC38A12, CLCNKB, POLG, SMCP, SOX2, MAP3K7, ADAM23, SUPT4H1, RBM38, CHSY3, NFATC4, PRKD2, SPAG7, HSPG2, SNX22, ERG, NME9, FCHSD2, PDE1C, ILRUN, ZNF589, DNAJC15, SMIM29, TMEM266, MRPL48, DSTYK, CDC16, AMIGO2, RPL30, RFC4, PLA2G5, PILRB, GZMH, RPS20, SNRNP25, BAZ1A, CNIH3, TFEC, ACSM6, CSRNP1, SNAI3, ARHGEF19, ABHD14A, FKBPL, SPC25, POU4F1, TMEM171, PPP1R18, PTGES, ITGB8, MALL, PATL1, ESYT3, OGFRL1, IL4R, PTPN4, SBNO1, DHODH, FBXO46, KCND3, ARB2A, CA2, ZNF468, ZNF737, ANKRD42, HPS1, SNTB2, RUNX2, IRX3, AGTPBP1, LDLRAP1, DHRS4L2, ZNF790, TIPIN, ELAPOR1, CENPT, PARG, GSPT1, FIBCD1, SIDT2, KYAT1, HOXB6, ACBD4, PIWIL2, TMOD3, PTCH1, OR2L2, MRPS9, RPAP1, TADA2A, MTRF1, ASPRV1, SNX2, TRNT1, PHAF1, TM2D3, PPIL6, SCCPDH, COX16, CSRNP2, SMAD3, NOP10, NKAIN2, VIPR1, KHDC4, PPP2R5B, CCT6B, DDX1, CNGA1, CSTB, COG8, PLBD2, ZC3HAV1L, SLC35G1, FRY, VWA5B1, IRAG2, HMSD, SGCA, EHF, PPP6R1, CCDC28A, CEP126, ZNF331, NAGK, LIPA, F2RL1, GLRX, GOLGA7, BLVRA, PTH2R, SLC38A11, EVA1A, ARMH1, TFB1M, DNASE1L2, DZIP3, ASNSD1, DAB1, AR, SLC5A1, HOXA13, POLR2A, MINDY3, RAB29, JPH3, PPP1R12C, MYL4, MLH1, TPMT, SMKR1, PRIM1, PISD, CSGALNACT2, PNPLA1, SLC2A8, TMEM9B, C6orf62, FAM117B, DNAH2, FOLH1, SYS1, TOR1B, FXN, LARS2, SMPDL3A, POMZP3, SSTR1, AK8, SRR, IFT74, ZNF655, ZNHIT1, B4GALNT1, MICALL2, UBE3B, BSDC1, UPB1, TRPV2, PLXDC2, PRDX3, PTGES3, GFRA1, SLC35E1, CACNA1A, UQCC1, SERHL2, PPFIBP1, FAM153A, PALLD, GDF9, TOR1A, ANAPC5, R3HDM1, BLMH, RPF2, SYNM, ETAA1, SUSD2, ALOX5, CLTCL1, NUDT8, RUFY3, NOS2, ARHGEF33, AKR1B10, PPP2CB, UBE3C, STK39, FKBP9, WNT5B, HAUS6, NIPSNAP2, ARHGAP18, FAM161A, KIF3B, SOBP, VPS33B, KCTD20, CARMIL1, RPS24, FAXDC2, GNB1L, RRM1, PPFIBP2, GEMIN4, TSHZ2, GPRC5D, HSD17B6, SIRT3, ESAM, L1TD1, ZNF439, TDRKH, GANAB, RHOT2, TDRD9, SPATA9, RNASEK, ARHGAP32, SPX, MYH14, RAP2A, AGAP3, ADNP2, MXRA7, SLC35F4, ABRAXAS2, LYPD8, ALAD, SCAF1, FBXO39, CKS2, VCF1, TMC7, PYCR1, RC3H2, CHCHD5, ZDHHC14, MKRN2, TICRR, AKAP7, HTR1F, EEA1, KRTAP5-9, HLA-DPB1, CLYBL, RBM23, TOMM22, CNBP, THAP5, TUT4, KCMF1, LYSMD2, RAB36, TAFA1, EDEM3, ATN1, ZNF780A, PCMTD2, MYCL, ZMYM5, SFTPD, ROPN1B, HIPK3, DMKN, CASP12, ACAD10, ZNF143, ESPL1, PIGZ, ATXN10, CYP4V2, LONRF2, BCAN, NOP56, TNS2, GSDMB, TM6SF2, ONECUT2, GUCY1A2, GTF2F2, NOL10, BPHL, GEMIN7, GTF3A, DRC10, FOXRED2, ATXN3, MVB12B, INO80, CDK15, RNF38, C1QL1, H2BC11, STOX1, KCNH4, TOP1MT, C22orf39, NCALD, KLHL41, IMP3, KIF21A, ITSN1, CD207, C11orf87, ELOVL6, FMR1, NOSTRIN, KLHL30, GTPBP3, ZNF197, CAPZA2, FBXL8, GPD1L, MICALL1, HAPLN4, GRK7, KIF13A, NDRG2, GNG8, UPK3A, KIAA1549, PRR15L, EIF2S1, WRN, STAMBPL1, HEXA, PKIB, ZNF837, CMTM8, P4HA2, CEP70, SBF1, NPLOC4, MARK2, HFE, DNAJC13, MGRN1, EYA4, MAP3K5, DENND6B, PCGF3, CSNK1G1, EBF4, CYBRD1, RAB21, ERO1B, SEPSECS, SMCO2, ABCC2, CSF2RB, MAMDC2, CHADL, HGSNAT, IFT46, DTNBP1, NFE2L2, ST6GALNAC1, FBXL3, LIG3, ABCB9, RAB7A, CDH24, KANK3, LSM4, POLR1B, MSL1, WDR75, DIP2B, OXA1L, XAB2, ATF7IP2, USP33, COL11A2, MUCL1, NR2C1, EP400, STX19, MRGPRD, GPR150, DISC1, EXOSC2, FGF1, GPBP1, SERPINI2, HECTD2, TBP, NUCLEOLIN, PRKG1, TBX3, AUTS2, CFAP418, UBE2B, FAM221A, TMTC1, COL28A1, NISCH, NEMF, ZNF808, CPSF7, RAB31, RPIA, LRRC4B, LRBA, UTS2, MARVELD2, OSTC, PHACTR4, SLC2A9, BDH1, CHMP1A, SYNE1, KLHL1, ALKBH5, NDUFB10, PHF20, ZNF593, TDP1, GCKR, TMPRSS7, FYCO1, ENOSF1, IL18BP, WDR41, FAM174C, NDUFAF7, TRAF5, ESR2, WDR86, PPP1R16B, PLEKHJ1, TP53AIP1, ERC1, HRC, UHRF2, TSPAN15, PTGR1, SLC35C1, FOXP2, PAXBP1, FSD1L, SNX31, MRPL14, INTS12, RILPL1, STRBP, TRIM66, MTMR14, CWC15, NUMA1, TRIM35, UTP18, SEMA5A, KNSTRN, SEMA6C, IFT38, SLC36A2, VSTM4, DDX55, EBPL, PHOX2B, DYNLL1, POMT1, CRMP1, ZER1, CREB3L2, DNAAF5, SMARCE1, SFN, USP18, LY6G5C, FYN, SMYD4, DRC8, MYL9, KCNE1, ADRA1A, NHLRC1, RPUSD3, ZC3H3, KCNN3, GFUS, FTCD, H6PD, LBX2, CA12, ZBTB43, FRMD8, LYRM2, DCTD, UPK1A, DENND5A, TCAF1, NUDT12, MTPN, APLP1, SNRPG, COG2, SYDE2, SAXO5, BRF2, CAVIN3, BCL7B, CKAP2, TNFAIP2, KAT8, ZC3H12C, WASHC4, HOXC12, DPYSL4, RANBP3L, TIMM8B, ZNF697, RPL29, ATP5MJ, MRM3, TMEM230, KLC4, CEP83, GIGYF2, HSPBP1, KIF11, MLYCD, EVPLL, ARPC5, DVL3, EMILIN2, ATP6V0A1, L3HYPDH, CSNK1G3, LMAN2L, GARIN2, RRP7A, FYB2, BDP1, TRIM65, PFKFB3, PTPRM, MIS12, MYO18A, DNAJC21, DHRS4, SATB1, PRNP, AGA, PLEKHG3, BMPER, P2RY6, PIGV, BTBD3, PHTF2, CRB2, TUBB4B, EXOG, PVALB, MED17, BMP8A, GSK3B, THNSL2, RCL1, DGCR6, ZNF814, MTAP, SLAMF6, ZFP82, NQO1, PAPPA2, PDE5A, FBN2, CCDC170, KCTD6, VAPB, VIT, NFX1, TMEM222, PCDHGA9, HSPB1, KIAA2013, GPNMB, PRPF6, TPRN, ARV1, NDST3, DMTF1, APBA2, AGPAT5, PDCD2, UPK3B, GLYCTK, ITGA9, CCDC40, KLK12, KITLG, KRT84, UBOX5, SLC18A2, ADAMTS2, TEX261, POU6F2, HIF1AN, GGCT, IGDCC4, CEP85L, TXNDC2, BCHE, SNX10, H3-3A, MIS18BP1, TMEFF2, GPR156, GHR, ZSCAN1, PAAF1, PRKCSH, DNAH7, NUTM2G, RSL24D1, NKX2-2, IFT172, NPFFR1, C10orf88, SMAP2, LRRIQ3, EIF4A3, NFXL1, ZNF362, KIF6, ABHD15, ZNF195, STX6, PSMG1, IFITM3, HAPLN1, PIGK, SPOCK1, ABHD17C, CCDC62, NKX2-6, PTPN13, FAM177A1, RAB14, SERINC2, NPAS2, NETO1, FAM149A, SLC27A1, TACC3, ACTR5, RASIP1, CCDC32, LTB4R, NRG1, USP10, BTLA, ANKEF1, TSPAN9, HTATIP2, KBTBD12, GNA13, PTGER1, DBNDD1, TLX3, ZDHHC8, MTMR2, H1-0, C1QTNF2, PNP, TMEM38A, SHF, GLS, XRCC3, PRIMPOL, PTRH2, DLG1, POLD4, TRAFD1, SAMD4B, SAP18, MMRN1, SLC35A5, DDHD2, ZNF577, CCDC137, PEX6, NPRL3, TMEM167B, EIF4EBP1, CEP192, ABHD14B, SCUBE2, KRT4, GLTPD2, ZSCAN23, ZDHHC18, DPT, CALU, OXT, CTNNAL1, SLC46A2, LRGUK, GSTZ1, NREP, GALC, SPOUT1, RALGAPA2, TRPV5, TPRA1, DCC, PDCD11, WASHC2C, KLB, ANO7, ADAMTS16, TMEM135, BCKDHB, RSPH3, MCAM, ZNF519, ACTR1B, RASSF7, ABCA13, MAGEL2, UPF3A, SYNPR, PDE9A, TEK, ADGRA2, ELP2, SLCO1C1, CCAR1, TTLL6, DYNC2H1, NDST2, ZNF257, LRCH4, BCL2L15, H2AC18, DYSF, CPSF4L, NUCKS1, TMEM183A, GRIN2B, APIP, RASSF5, EFNB3, C9orf72, USF3, VSIG2, SAXO2, METTL2A, CD36, SEMA4A, UST, SOCS2, IFT122, PRDM2, ACO1, PCDH1, CYP2B6, CCDC86, BICDL2, KLF16, ZNF597, SLC25A39, ZSCAN31, SCN1B, IDUA, TRPV3, IL15, CRIPT, SRFBP1, GNA12, CREM, UNC13B, CCDC125, BLOC1S2, VASN, CLEC4G, EPHX4, SLC10A5, OGFR, HYAL1, FOXL1, MOB1B, DOCK5, ZFP1, MFN2, FILIP1, LMTK3, TMX4, TTPAL, TBC1D10C, KLF5, CNR1, RCBTB1, ZNF30, ZNF726, NUDCD2, IFIT1, IGFALS, ITPR2, VWA3A, HIPK4, CCDC8, CD151, ARNT2, ZNF436, LYPD3, WNK2, GRK4, THBS4, EDC4, MADCAM1, GPCPD1, IRF2, SLC22A23, CPSF3, AKAP13, AIF1, MESP2, LZTFL1, S100A16, PRSS55, YBX3, BSG, ZSCAN29, ZNF721, IST1, CCT2, MECR, KCTD15, MGST2, ANKRD26, TOP6BL, TBC1D7, TMEM117, FAM167B, GLB1L2, C1orf115, C17orf67, MTRF1L, GRM2, ANKRD29, TMEM150A, MASTL, MDGA1, ZCCHC3, PAH, ATXN2, APEX1, BIN2, NES, ADPRH, ARHGEF35, CPEB3, CACNB4, VGLL2, LRRC61, CARS1, COL5A1, TAPT1, RNF167, ACBD7, LAPTM5, ZNF383, ZIC2, RASA4B, FBXO22, ABI3BP, ANGEL2, PDZRN4, D2HGDH, PHF10, CD82, CORO1A, LCN8, RFLNA, PERP, TFG, PAQR8, METTL13, ATXN1, CLK4, IKBKE, CCN5, TUBGCP2, ICE2, SASH1, RPS6KB1, CALM1, RSPH9, ZNF117, CARD8, PRIMA1, USP35, ASCL1, RPS6KC1, CEP135, PPP2R1A, GRHPR, TSPAN2, SCOC, CATSPERE, CHRM5, KCNT1, SAMD12, FDX1, RAB27A, SAMD14, CRAT, GGT5
